Paper: PMC9148407
Source: Rummagene, which extracts columns of genes from supplementary tables. Genes are given as human symbols even where the study used another organism, and not in the table's order.

Column: IJBMS-25-405.nxml--Formulations; IJBMS-25-405.nxml--Unnamed_4; IJBMS-25-405.nxml--Unnamed_0
Caption: The mechanical strength of electrospun samples was calculated through the force-displacement diagram. **Table 4**  Results of the mechanical tests of different fibers (n=3)F1F2F3F4F5F6F7F8F9
Genes (7): ATP5PF, F2, F3, F5, F7, F8, F9
